Source: Rummagene, which extracts columns of genes from supplementary tables. Genes are given as human symbols even where the study used another organism, and not in the table's order.

Genes (38): DUSP11 NAGK SFXN5 MTHFD2 C2orf42 WDR54 TIA1 ADD2 MOGS MRPL53 INO80B TIMCC FBXO41 RTKN MOB1A TEX261 STAMBP DCTN1 TET3 TPRKB PCYOX1 BOLA3 CCT7 SMYD5 ZNF638 CCDC142 EXOC6B MCEE SPR PAIP2B ACTG2 PRADC1 DGUOK VAX2 ALMS1 DYSF SNRPG C2orf81
Column: peerj-12-17616-s013.pdf-42-PCBP1

Genes (38): LOXL3 TMSB10 AUP1 EVA1A ELMOD3 SEMA4F LRRTM1 DOK1 MRPL19 KCMF1 TRABD2A CHMP3 PCGF1 RETSAT POLR1A HTRA2 MAT2A KDM3A IMMT LBX2 GCFC2 USP39 C2orf68 TCF7L1 MRPL35 HK2 SUCLG1 TGOLN2 VAMP5 POLE4 RNF181 ST3GAL5 M1AP GGCX VAMP8 ATOH8 CAPG PTCD3
Column: peerj-12-17616-s013.pdf-43-TTC31

Genes (36): ANKRD39 UNC50 PLGLB1 DUSP2 MRPS5 ZNF2 ARID5A THNSL2 KRCC1 CIAO1 FAHD2B LMAN2L RMND5A VWA3B KANSL3 RPIA KCNIP3 ITPRIPL1 CNNM4 COA5 INPP4A ANKRD36 FAHD2A STARD7 SNRNP200 GPAT2 TMEM127 NCAPH ZNF514 NEURL3 CNNM3 SEMA4C EIF2AK3 ACTR1B TMEM131 COX5B
Column: peerj-12-17616-s013.pdf-44-RNF103

Genes (34): UXS1 MITD1 GCC2 AFF3 ST6GAL2 TBC1D8 CHST10 TXNDC9 CCDC138 TMEM182 REV1 RNF149 IL18R1 LONRF2 SEPTIN10 IL1R1 RPL31 MRPS9 NPAS2 SH3RF3 SLC67A2 LIMS1 TSLIG2 RANBP2 EIF5B LIPT1 NCK2 MAP4K4 FHL2 RFX8 CNOT11 IL1R2 MRPL30 PDCL3
Column: peerj-12-17616-s013.pdf-45-TSGA10

Genes (28): RABL2A CKAP2L FBLN7 ZC3H6 IL1A INSIG2 TTL MALL ACTR3 IL1B TMEM87B DDX18 BUB1 PSD4 CCDC93 DPP10 BCL2L11 SLC20A1 NPHP1 ZC3H8 ZNG1B ANAPC1 SLC35F5 MTLN PAX8 POLR1B CHCHD5 RGPD5
Column: peerj-12-17616-s013.pdf-46-SOWAHC

Genes (33): PTPN18 GYPC C2orf76 TSN TMEM177 SMPD4 PTPN4 EPB41L5 VMA22 HS6ST1 CCDC74B SAP130 FAM168B ERCC3 PLEKHB2 SFT2D3 NIFK CLASP1 MAP3K2 ARHGEF4 UGGT1 LIMS2 BIN1 TMEM37 RALB GLI2 IWS1 INHBB WDR33 POLR2D DBI IMP4 MZT2B
Column: peerj-12-17616-s013.pdf-47-STEAP3

Genes (38): PRPF40A MMADHC RIF1 RBM43 ARL6IP6 ARL5A HNMT UBXN4 FMNL2 RAB3GAP1 GALNT13 RND3 ORC4 MBD5 LYPD6 LYPD1 CACNB4 NCKAP5 CCNT2 KIF5C NMI ACVR2A ZRANB3 EPC2 GPR39 R3HDM1 CCDC74A DARS1 NR4A2 ZEB2 LYPD6B MCM6 MGAT5 QTMAN SPOPL TNFAIP6 LRP1B STAM2
Column: peerj-12-17616-s013.pdf-48-MZT2A

Genes (38): DPP4 SCN2A PSMD14 CERS6 PPIG PKP4 FASTKD1 CCDC148 BBS5 SCN3A FAP COBLL1 BAZ2B DHRS9 SCN9A TANK SSB TANC1 CSRNP3 CD302 SPC25 GCA GRB14 ACVR1 GCG GALNT5 WDSUB1 ERMN TTC21B DAPL1 RBMS1 GALNT3 FIGN IFIH1 STK39 KLHL23 CFAP210 PLA2R1
Column: peerj-12-17616-s013.pdf-49-GPD2

Genes (36): GPR155 MAP3K20 OLA1 DLX2 WIPF1 HNRNPA3 GORASP2 HOXD10 SLC25A12 SP3 METAP1D ATF2 HOXD9 CIRSR DYNC1I2 HOXD11 CYBRD1 METTL8 LNPK HAT1 MTX2 DLX1 ERICH2 CHN1 UBR3 PDK1 CDCA7 ITGA6 SCRN3 MYO3B DCAF17 NFE2L2 TLK1 AGPS ATP5MC3 HOXD8
Column: peerj-12-17616-s013.pdf-50-METTL5

Genes (34): COL5A2 ITGA4 NUP35 FSIP2 PDE11A WDR75 RBM45 ASNSD1 ORMDL1 GULP1 PRKRA FRZB DNAJC10 ANKAR OSGEPL1 PJVK NCKAP1 FKBP7 DUSP19 PLEKHA3 ZNF804A CALCRL ITPRID2 SESTD1 CWC22 SLC40A1 TFPI ZC3H15 ITGAV OSBPL6 FAM171B TTN UBE2E3 COL3A1
Column: peerj-12-17616-s013.pdf-51-TTC30A

Genes (40): HIBCH SPATS2L PLCL1 TYW5 MAIP1 HECW2 AKAP19 PPIL3 MARS2 HSPD1 STAT4 CLK1 ANKRD44 CCDC150 AOX1 CAVIN2 NAB1 HSPE1 NABP1 STK17B TMEFF2 NEMP2 PGAP1 RFTN2 MOB4 GTF3C3 KCTD18 STAT1 C2orf69 MFSD6 MYO1B BZW1 SATB2 GLS COQ10B INPP1 NIF3L1 SF3B1 SGO2 SLC39A10
Column: peerj-12-17616-s013.pdf-52-PMS1

Genes (39): SUMO1 BMPR2 PLEKHM3 CMKLR2 CASP8 NDUFS1 NRP2 KLF7 TRAK2 CASP10 FASTKD2 CARF TMEM237 ABI2 HYCC2 STRADB CREB1 ADAM23 ICA1L PARD3B ZDBF2 INO80D MDH1B NOP58 WDR12 CCNYL1 CDK15 FAM117B CYP20A1 EEF1B2 CFLAR ALS2 FZD7 NDUFB3 RAPH1 NBEAL1 MPP4 FLACC1 KIAA2012
Column: peerj-12-17616-s013.pdf-53-ORC2

Genes (30): TNS1 AAMP CTDSP1 CNOT9 IDH1 IGFBP2 KANSL1L ZNF142 ATIC LANCL1 ERBB4 PIKFYVE ARPC2 SPAG16 RNF25 TMBIM1 IGFBP5 USP37 PECR BCS1L BARD1 RPL37A CPS1 PLCD4 IKZF2 PNKD GPBAR1 FN1 RPE XRCC5
Column: peerj-12-17616-s013.pdf-54-CRYGC

Genes (40): TMEM198 ACSL3 PTPRN EPHA4 SCG2 IRS1 FARSB STK11IP MFF ZFAND2B DOCK10 DNPEP AP1S3 CUL3 DNAJB2 CHPF TUBA4A KCNE4 SPEG SGPP2 RETREG2 GLB1L SERPINE2 CNPPD1 ASIC4 SLC4A3 CFAP65 RHBDD1 ANKZF1 INHA WDFY1 GMPPA TTLL4 OBSL1 WNT10A FAM124B DES STK16 CYP27A1 MRPL44
Column: peerj-12-17616-s013.pdf-55-STK36

Genes (39): INPP5D HTR2B PSMD1 CAB39 ITM2C PTMA FBXO36 DIS3L2 GIGYF2 ARMC9 CCL20 HJURP NUCLEOLIN EIF4E2 EFHD1 KCNJ13 SP110 ACKR3 SLC19A3 DNER LRRFIP1 PID1 TIGD1 COPS7B COPS8 TRIP12 COL6A3 ARL4C MLPH PDE6D ATG16L1 DGKD SP140L DAW1 SP100 SH3BP4 NPPC AGAP1 USP40
Column: peerj-12-17616-s013.pdf-56-AGFG1

Genes (37): CNTN6 DTYMK NDUFA10 ILKAP PASK RNPEPL1 ASB1 UBE2F D2HGDH MTERF4 ESPNL STK25 TRNT1 GPR35 OTOS GPC1 ERFE SCLY IFT54 DUSP28 HDLBP COPS9 NEU4 KLHL30 HDAC4 ANO7 CNTN4 BOK CAPN10 ATG4B TWIST2 ING5 THAP4 PER2 HES6 PPP1R7 FARP2
Column: peerj-12-17616-s013.pdf-57-RAMP1

Genes (35): OXTR ATP2B2 BHLHE40 IL17RC MTMR14 EMC3 JAGN1 PRRT3 SSUH2 EDEM1 ITPR1 SUMF1 TTLL3 SRGAP3 OGG1 IRAK2 BRK1 VHL RAD18 SEC13 CRELD1 ARL8B IL17RE BRPF1 SETMAR CAMK1 RPUSD3 TATDN2 FANCD2 LMCD1 LRRN1 ARPC4 LHFPL4 SETD5 TADA3
Column: peerj-12-17616-s013.pdf-58-CRBN

Genes (39): DPH3 HDAC11 ANKRD28 METTL6 EAF1 CAND2 CAPN7 CHCHD4 TBC1D5 NR2C2 VGLL4 SATB1 TIMP4 GALNT15 ATG7 XPC SLC6A6 OXNAD1 MKRN2 HACL1 RFTN1 SH3BP5 TMEM40 BTD RAF1 GRIP2 CCDC174 RBSN IQSEC1 TMEM43 RAB5A FBLN2 MRPS25 TSEN2 KAT2B RPL32 LSM3 TAMM41 PLCL2
Column: peerj-12-17616-s013.pdf-59-HRH1

Genes (35): RPL15 CMTM7 SUSD5 AZI2 RBMS3 RARB UBE2E1 FBXL2 PDCD6IP TGFBR2 OSBPL10 NKIRAS1 CMTM6 ZCWPW2 DYNC1LI1 CMTM8 OXSM EPM2AIP1 STT3B UBP1 THRB CMC1 GPD1L NGLY1 SLC4A7 NEK10 CNOT10 UBE2E2 CLASP2 STAC CRTAP TOP2B TRANK1 NR1D2 GLB1
Column: peerj-12-17616-s013.pdf-60-SGO1

Genes (38): VILL GORASP1 ACAA1 ACKR2 ULK4 EIF1B MYD88 RPL14 EXOG ZNF621 SNRK PLCD1 ANO10 ZNF662 ZBTB47 WDR48 SCN5A ABHD5 LRRFIP2 SLC25A38 GOLGA4 CTDSPL OXSR1 DLEC1 NKTR SS18L2 XYLB ZNF619 CSRNP1 HIGD1A ZNF620 TTC21A ACVR2B RPSA CTNNB1 TRAK1 SEC22C KRABD1
Column: peerj-12-17616-s013.pdf-61-MLH1

Genes (40): ZNF501 MAP4 SMARCC1 ZNF445 ELP6 CSPG5 CDC25A NBEAL2 EXOSC7 KIAA1143 SETD2 PLXNB1 ZKSCAN7 LTF CDCP1 TMEM158 KLHL18 ZNF660 NME6 KIF9 ZDHHC3 DHX30 SCAP TMEM42 CCDC51 ZNF35 ZNF589 CCDC12 PTPN23 FYCO1 LARS2 SACM1L KIF15 TMA7 ZNF502 LIMD1 LRRC2 LZTFL1 ALS2CL ZNF197
Column: peerj-12-17616-s013.pdf-62-TCAIM

Genes (38): SLC26A6 PFKFB4 CCDC71 TRAIP NDUFAF3 IMPDH2 UBA7 SLC25A20 IP6K1 INKA1 APEH KLHDC8B DAG1 P4HTM UQCRC1 AMT GMPPB IP6K2 SHISA5 RHOA RBM6 ATRIP USP19 IHO1 TCTA PRKAR2A MON1A LAMB2 C3orf62 ARIH2 COL7A1 QRICH1 NCKIPSD RNF123 RBM5 WDR6 DALRD3 USP4
Column: peerj-12-17616-s013.pdf-63-AC134772

Genes (39): ACY1 RASSF1 STAB1 MANF TNNC1 RAD54L2 SEMA3B ABHD14B NAA80 PHF7 DCAF1 POC1A IFRD2 ALAS1 PARP3 C3orf18 TUSC2 NISCH HYAL3 NT5DC2 ABHD14A GNAI2 TWF2 PCBP4 TMEM115 BAP1 HYAL2 HEMK1 GLYCTK WDR82 DNAH1 RPL29 RRP9 TEX264 PPM1M NPRL2 RBM15B CYB561D2 DUSP7
Column: peerj-12-17616-s013.pdf-64-SEMA3F

Genes (38): DCP1A FLNB PTPRG THOC7 ARHGEF3 CEP15 PDE12 TKT ACOX2 GNL3 WNT5A KCTD6 PDHB PBRM1 STIMATE SLMAP SPCS1 SELENOK ARF4 RFT1 CFAP20DC TASOR CCDC66 ACTR8 NEK4 IL17RD RPP14 CADPS ATXN7 SFMBT1 FHIT ITIH3 APPL1 PSMD6 ABHD6 PXK GLT8D1 PRKCD
Column: peerj-12-17616-s013.pdf-65-SMIM4

Genes (36): FOXP1 NSUN3 PRICKLE2 UBA3 VGLL3 FRMD4B GBE1 ARL6IP5 PROS1 TMF1 KBTBD8 CGGBP1 ZNF654 ROBO2 ZNF717 DHFR2 GXYLT2 LRIG1 SLC25A26 CHMP2B MITF EPHA3 C3orf38 ADAMTS9 SUCLG2 EOGT RYBP MAGI1 CNTN3 SHQ1 PPP4R2 ARL13B ROBO1 EBLN2 PDZRN3 EIF4E3
Column: peerj-12-17616-s013.pdf-66-AC092040

Genes (35): MYH15 IFT57 DZIP3 TOMM70 COL8A1 CPOX NECTIN3 CRYBG3 CEP97 TBC1D23 SENP7 ZBTB11 TMEM45A RPL24 NXPE3 PCNP IMPG2 CMSS1 CD47 RIOX2 ALCAM FILIP1L DCBLD2 ABI3BP ZPLD1 TRMT10C CIP2A ST3GAL6 NFKBIZ BBX CBLB LNP1 NIT2 TFG CLDND1
Column: peerj-12-17616-s013.pdf-67-ARL6

Genes (35): NAA50 LRRC58 GPR156 ZBTB20 GAP43 CCDC191 C3orf52 PLCXD2 POGLUT1 ADPRH CFAP44 ATG3 NDUFB4 PHLDB2 B4GALT4 USF3 QTRT2 CD200 CCDC80 GSK3B TMEM39A TAGLN3 POPDC2 ABHD10 ATP6V1A COX17 RMP64 BOC FSTL1 CFAP91 SPICE1 LSAMP SLC35A5 GTPBP8 TIMMDC1
Column: peerj-12-17616-s013.pdf-68-ZBED2

Genes (38): POLQ ZXDC UMPS TXNRD3 HCLS1 GOLGB1 CHCHD6 ADCY5 IQCB1 PARP9 SEC22A FAM162A OSBPL11 HEG1 HACD2 CCDC14 WDR5B SNX4 KLF15 MYLK MIX23 PARP14 STXBP5L SLC49A4 KALRN DTX3L ZNF148 HSPBAP1 SLC12A8 CSTA SLC41A3 GTF2E1 EAF2 PDIA5 RABL3 ITGB5 CHST13 KPNA1
Column: peerj-12-17616-s013.pdf-69-HGD

Genes (36): MCM2 PLXND1 ACAD9 UBA5 ATP2C1 DNAJC13 PODXL2 NUDT16 TMEM108 IFT122 H1-10 MGLL ABTB1 SRPRB TMCC1 GATA2 RAB7A COPG1 PIK3R4 MBD4 HMCES TPRA1 CDV3 MRPL3 RPN1 ASTE1 RAB6B EEFSEC SEC61A1 NPHP3 TOPBP1 ISY1 RUVBL1 NEK11 CNBP ALG1L2
Column: peerj-12-17616-s013.pdf-70-PLXNA1

Genes (38): PCCB FAIM EPHB1 MSL2 CEP63 AMOTL2 GRK7 MRAS RBP1 PIK3CB GK5 MRPS22 COPB2 RNF7 FOXL2 ANAPC13 NCK1 PXYLP1 SLC35G2 PLS1 ARMC8 STAG1 ATP1B3 PPP2R3A TRPC1 ATR TFDP2 NME9 IL20RB CLSTN2 ZBTB38 DBR1 SLC25A36 ESYT3 RASA2 DZIP1L XRN1 CEP70
Column: peerj-12-17616-s013.pdf-71-RYK

Genes (35): DHX36 PLCH1 SERP1 COMMD2 TSC22D2 SIAH2 PLSCR4 SUCNR1 TM4SF1 AGTR1 TM4SF4 EIF2A AADAC PFN2 MME DIPK2A CP SLC33A1 WWTR1 GYG1 PLSCR1 IGSF10 PAQR9 SELENOT U2SURP MBNL1 ANKUB1 CHST2 RAP2B P2RY1 HPS3 HLTF SLC9A9 PLOD2 RNF13
Column: peerj-12-17616-s013.pdf-72-PCOLCE2

Genes (31): TRIM59 LXN CCNL1 GFM1 ACTRT3 SMC4 MECOM NMD3 MLF1 SSR3 SHOX2 SERPINI1 GOLIM4 C3orf80 TIPARP SCHIP1 PPM1L PTX3 RSRC1 SEC62 KPNA4 VEPH1 PDCD10 BCHE IFT80 MYNN RARRES1 IL12A LRRC34 PHC3 MFSD1
Column: peerj-12-17616-s013.pdf-73-GMPS

Genes (34): NCEH1 DCUN1D1 RPL22L1 ZNF639 MRPL47 B3GNT5 MCCC1 ECT2 ACTL6A MFN1 ZMAT3 GNB4 PIK3CA TTC14 NDUFB5 CLDN11 FXR1 KCNMB3 YEATS2 PARL FNDC3B EIF5A2 ABCC5 ATP11B NLGN1 SKIL DNAJC19 KLHL24 TNFSF10 PLD1 SLC7A14 USP13 TBL1XR1 TNIK
Column: peerj-12-17616-s013.pdf-74-PRKCI

Genes (35): CHRD CAMK2N2 RTP4 MAP3K13 RFC4 TPRG1 TMEM41A EIF2B5 TRA2B EPHB3 LPP TBCCD1 EHHADH FAM131A ST6GAL1 POLR2H MAGEF1 MASP1 ALG3 RPL39L EIF4A2 RTP1 PSMD2 DNAJB11 ETV5 BCL6 ABCF3 DGKG EIF4G1 AP2M1 SENP2 IGF2BP2 C3orf70 VPS8 DVL3
Column: peerj-12-17616-s013.pdf-75-AC131235

Genes (32): CCDC50 ATP13A3 TMEM44 NCBP2 ACAP2 FBXO45 RNF168 SENP5 UBXN7 PIGX OPA1 MB21D2 CEP19 UTS2B TNK2 LSG1 PIGZ TFRC CLDN1 WDR53 LRRC15 OSTN FAM43A PAK2 MUC20 PPP1R2 IL1RAP MUC4 PCYT1A HES1 PLAAT1 XXYLT1
Column: peerj-12-17616-s013.pdf-76-P3H2

Genes (37): FGFR3 PCGF3 DLG1 LETM1 RUBCN UVSSA ZNF718 NELFA RNF212 TACC3 ZNF732 LMLN ZNF141 MAEA SPON2 ATP5ME TMEM129 FGFRL1 NSD2 ZNF595 IDUA FYTTD1 DRC9 CTBP1 FAM53A DGKQ PIGG GAK NICOL1 SLC49A3 SLBP LRCH3 ZNF721 RPL35A BDH1 MYL5 TMEM175
Column: peerj-12-17616-s013.pdf-77-MELTF

Genes (36): RNF4 KIAA0232 HAUS3 STK32B SORCS2 ADRA2C CRMP1 GRPEL1 NOP14 BLOC1S4 ZBTB49 SLC75A1 LYAR NSG1 MRFAP1 CFAP184 MAN2B2 MSX1 RGS12 TNIP2 CYTL1 SH3BP2 EVC TADA2B LRPAP1 GRK4 WFS1 ZFYVE28 TMEM128 HTT MXD4 EVC2 STX18 TBC1D14 ADD1 FAM193A
Column: peerj-12-17616-s013.pdf-78-POLN

Genes (39): FBXL5 SEPSECS WDR1 LCORL BOD1L1 DCAF16 CCDC149 HS3ST1 ACOX3 ADGRA3 CD38 MED28 LDB2 PACRGL TAPT1 DHX15 C1QTNF7 SOD3 HTRA3 TRMT44 NKX3-2 CPEB2 BST1 ZCCHC4 CC2D2A NCAPG RAB28 SH3TC1 SLC2A9 CPZ SLIT2 PI4K2B CLNK ZBED11 LAP3 ZNF518B AFAP1 QDPR ANAPC4
Column: peerj-12-17616-s013.pdf-79-AFAP1-AS

Genes (37): TLR1 STIM2 ATP8A1 N4BP2 ARAP2 LIAS PCDH7 GNPDA2 GUF1 COMMD8 TMEM33 LIMCH1 KLF3 SMIM20 KLHL5 UCHL1 PGM2 SHISA3 RBPJ SMIM14 APBB2 UGDH RPL9 WDR19 TBC1D1 TBC1D19 ATP10D RFC1 DCAF4L1 UBE2K RELL1 TMEM156 SLC30A9 FAM114A1 TLR6 RBM47 PDS5A
Column: peerj-12-17616-s013.pdf-80-SEL1L3

Genes (37): NOA1 CHIC2 UBA6 ARL9 CLOCK PPAT POLR2B OCIAD2 SPATA18 REST HOPX CEP135 EXOC1 FIP1L1 NIPAL1 USP46 PDGFRA ADGRL3 TEC CENPC SCFD2 LNX1 AASDH SLAIN2 DCUN1D4 KDR EPHA5 NMU SRD5A3 TMEM165 KIT OCIAD1 FRYL PAICS SRP72 SGCB IGFBP7
Column: peerj-12-17616-s013.pdf-81-NFXL1

Genes (38): CXCL2 AFP CXCL3 FDCSP NAAA SULT1B1 ENAM CXCL5 CDKL2 CXCL8 ART3 ADAMTS3 CXCL1 ANKRD17 COX18 RCHY1 NUP54 USO1 MOB1B RASSF6 JCHAIN UTP3 PF4V1 ODAPH PARM1 YTHDC1 SLC4A4 GRSF1 DCK MTHFD2L CXCL6 THAP6 AREG G3BP2 SDAD1 RUFY3 EPGN SULT1E1
Column: peerj-12-17616-s013.pdf-82-UBA6-AS1

Genes (30): BMP2K HSD17B11 AFF1 FRAS1 COQ2 NUDT9 THAP9 SPP1 SEPTIN11 KLHL8 HELQ CCNI SEC31A CCNG2 COPS4 FGF5 ENOPH1 HNRNPD PTPN13 LIN54 MAPK10 ANTXR2 MRPS18C PRDM8 CNOT6L ANXA3 SCD5 MRPL1 WDFY3 PAQR3
Column: peerj-12-17616-s013.pdf-83-SCARB2

Genes (32): ADH5 BDH2 UBE2D3 GRID2 CENPE HERC5 PPM1K FAM13A MANBA LAMTOR3 PYURF BANK1 HERC6 DDIT4L TIGD2 SNCA H2AZ1 TRMT10A EIF4E METAP1 PDLIM5 DNAJB14 NFKB1 CISD2 ABCG2 GPRIN3 PPP3CA SLC9B2 HERC3 NAP1L5 TSPAN5 SLC39A8
Column: peerj-12-17616-s013.pdf-84-PKD2

Genes (36): PAPSS1 COL25A1 GAR1 EGF ARSJ RPL34 OSTC METTL14 ZGRF1 TIFA ENPEP LARP7 SEC24B TRAM1L1 ALPK1 MCUB AP1AR SGMS2 CASP6 PPA2 NDST3 CAMK2D GSTCD CFI CYP2U1 AIMP1 FAM241A PRSS12 PLA2G12A ELOVL6 HADH INTS12 PITX2 ANK2 TBCK DKK2
Column: peerj-12-17616-s013.pdf-85-TET2

Genes (35): IL2 EXOSC9 ARLN BBS12 INTU TRPC3 ANKRD50 MAD2L1 SPRY1 BBS7 ABHD18 SYNPO2 PRDM5 USP53 MYOZ2 CCNA2 FAT4 SCLT1 PCDH10 PDE5A HSPA4L C4orf33 LARP1B NUDT6 SMIM43 ANXA5 JADE1 NDNF BLTP1 TNIP3 FGF2 PGRMC2 PLK4 AFG2A MFSD8
Column: peerj-12-17616-s013.pdf-86-SEC24D

Genes (35): PRMT9 IL15 NAA15 GYPE NOAZFP MAML3 NOCT CLGN NDUFC1 EDNRA ABCE1 MGST2 ELF2 ANAPC10 OTUD4 SCOC TBC1D9 MGARP GAB1 LSM6 SETD7 SMARCA5 ZNF827 RNF150 HHIP INPP4B ELMOD2 RAB33B TTC29 PCDH18 SMAD1 SLC7A11 MMAA SLC10A7 USP38
Column: peerj-12-17616-s013.pdf-87-PABPC4L

Genes (36): RPS3A TMA16 PPID TMEM154 CPE SH3D19 KLHL2 FBXW7 MND1 TRIM61 TDO2 MAB21L2 FNIP2 GLRB TMEM144 PLRG1 GUCY1B1 GUCY1A1 GATB MSMO1 GASK1B TMEM192 ARFIP1 CTSO DCLK2 IQCM PDGFC SPOCK3 ETFDH NAF1 RAPGEF2 MAP9 TRIM2 LRBA C4orf46 FHDC1
Column: peerj-12-17616-s013.pdf-88-NR3C2

Genes (35): STOX2 PALLD ING2 NEK1 SAP30 CEP44 MFAP3L PRIMPOL SPCS3 FBXO8 SH3RF1 NEIL3 TRAPPC11 AGA TENM3 AADAT SCRG1 RWDD4 CENPU DDX60 DDX60L HAND2 SLC25A4 DCTD HMGB2 HPF1 VEGFC GALNT7 CASP3 ACSL1 CBR4 WDR17 CLCN3 WWC2 IRF2
Column: peerj-12-17616-s013.pdf-89-ANXA10

Genes (35): AHRR LRP2BP TENT4A EXOC3 FAT1 PDCD6 MRPL36 CYP4V2 NDUFS6 BRD9 MTRR CFAP90 ANKRD37 LPCAT1 CEP72 CCDC110 CCDC127 SNX25 CLPTM1L SDHA NSUN2 ICE1 SLC9A3 CFAP96 SRD5A1 SLC12A7 TLR3 UFSP2 FASTKD3 KLKB1 SORBS2 PDLIM3 TRIP13 MED10 FRG1
Column: peerj-12-17616-s013.pdf-90-CFAP97

Genes (30): CMBL FBXL7 TRIO C1QTNF3 ZFR ANKH RETREG1 GOLPH3 SUB1 CDH10 ATPSCKMT RAI14 DNAJC21 MYO10 BASP1 MTMR12 OTULIN CDH18 RAD1 TTC23L DAP BRIX1 CDH6 CCT5 ZNF622 NPR3 TARS1 C5orf22 DROSHA ROPN1L
Column: peerj-12-17616-s013.pdf-91-SEMA5A

Genes (36): TMEM267 RICTOR RIMOC1 RPL37 NUP155 PTGER4 NNT TTC33 LMBRD2 CCDC152 HMGCS1 RANBP3L CPLANE1 IL7R MRPS30 CARD6 FBXO4 GDNF SKP2 OXCT1 C5orf34 GHR SPEF2 DAB2 LIFR NADK2 PRKAA1 OSMR C9 WDR70 SLC1A3 PAIP1 NIPBL FYB1 ZBTB35 EGFLAM
Column: peerj-12-17616-s013.pdf-92-PRLR

Genes (38): PDE4D KIF2A SETD9 DEPDC1B ISL1 ESM1 SNX18 PLK2 ZSWIM6 MTREX ITGA2 DHX29 ACTBL2 SLC38A9 ERCC8 PARP8 PELO SREK1IP1 NDUFAF2 IPO11 RGS7BP PLPP1 IL6ST MIER3 ITGA1 RNF180 CWC27 NDUFS4 GPBP1 ARL15 FST SMIM15 DIMT1 LRRC70 MAP3K1 ADAMTS6 MOCS2 GPX8
Column: peerj-12-17616-s013.pdf-93-EMB

Genes (38): CDK7 CENPK UTP15 FOXD1 TMEM171 ERBIN CCDC125 ANKRA2 MAP1B PPWD1 GTF2H2 MRPS27 MAST4 TAF9 AK6 TRAPPC13 MCCC2 SREK1 SGTB TRIM23 CENPH PTCD2 BDP1 PIK3R1 GTF2H2C CCNB1 SLC30A5 SMN2 BTF3 SMN1 FCHO2 TNPO1 NLN SHLD3 KGD4 RAD17 NAIP OCLN
Column: peerj-12-17616-s013.pdf-94-AC025176

Genes (35): ANKRD31 HMGCR DMGDH WDR41 CMYA5 HEXB F2RL2 MTX3 AP3B1 FAM151B HOMER1 F2RL1 SERINC5 MSH3 JMY AGGF1 POC5 ZFYVE16 RASGRF2 F2R SCAMP1 DHFR NSA2 TBCA POLK GFM2 SSBP2 ARSB IQGAP2 GCNT4 LHFPL2 BHMT2 ZCCHC9 TENT2 ZBED3
Column: peerj-12-17616-s013.pdf-95-ENC1

Genes (30): MEF2C MCTP1 SPATA9 ARRDC3 GPR150 SLF1 VCAN ELL2 MBLAC2 POLR3G LYSMD3 CCNH HAPLN1 KIAA0825 NR2F1 ARB2A RHOBTB3 RASA1 RFESD COX7C ARSK POU5F2 XRCC4 SKIC3 CETN3 ERAP1 GLRX CAST RPS23 EDIL3
Column: peerj-12-17616-s013.pdf-96-ATG10

Genes (34): RIOK2 CCDC112 NREP PAM MAN2A1 CAMK4 CHD1 FAM174A DCP2 FER GIN1 FBXL17 SLC25A46 EFNA5 WDR36 REEP5 SRP19 EPB41L4A PPIP5K2 MCC PGGT1B PJA2 ST8SIA4 KCNN2 MACIR LIX1 YTHDC2 RGMB LNPEP APC TRIM36 TSLP NUDT12 STARD4
Column: peerj-12-17616-s013.pdf-97-ERAP2

Genes (37): ATG12 ALDH7A1 LMNB1 CSNK1G3 ARL14EPL LOX RAPGEF6 LVRN HINT1 CHSY3 FBN2 SNCAIP LYRM7 C5orf63 GRAMD2A DTWD2 SEMA6A TICAM2 SNX24 PRDM6 CDC42SE2 PRR16 TNFAIP8 CEP120 SLC12A2 SRFBP1 COMMD1 TMED7 PPIC DMXL1 PRRC1 ZNF608 HSD17B4 AP3S1 ISOC1 PHAX SNX2
Column: peerj-12-17616-s013.pdf-98-FEM1C

Genes (36): CSF2 SEPTIN8 PPP2CA SAR1B SMAD5 ACSL6 PDLIM4 C5orf15 JADE2 CAMLG P4HA2 TCF7 PCBD2 SLC22A5 CXCL14 RAD50 DDX46 PITX1 KIF3A MACROH2A1 ZCCHC10 TGFBI VDAC1 GDF9 UQCRQ SEC24A UBE2B C5orf24 CDKL3 TXNDC15 AFF4 SLC22A4 SPOCK1 HSPA4 IRF1 SKP1
Column: peerj-12-17616-s013.pdf-99-FNIP1

Genes (39): DNAJC18 PFDN1 WDR55 REEP2 CD14 CTNNA1 SIL1 NME5 FAM13B SPATA24 NDUFA2 APBB3 TMCO6 STING1 HBEGF KIF20A SLC35A4 KDM3B MZB1 CYSTM1 PAIP2 FAM53C ANKHD1 CDC23 PURA IGIP HSPA9 EGR1 BRD8 IK HARS2 SRA1 ETF1 LRRTM2 CDC25C HNRNPA0 CXXC5 UBE2D2 HARS1
Column: peerj-12-17616-s013.pdf-100-KLHL3

Genes (37): PCDHGA7 RBM27 PLAC8L1 PCDHGB5 PCDHB14 PCDHB2 PCDHGA8 DELE1 NDFIP1 SPRY4 PCDHB4 TAF7 PCDHGA3 PCDHB9 DIAPH1 PCDHGA2 TCERG1 ARAP3 PCDHGA6 GNPDA1 PCDHB16 PCDHGA5 RELL2 HDAC3 FGF1 PCDHGC3 PCDH1 SH3RF2 FCHSD1 NR3C1 LARS1 PRELID2 YIPF5 PCDHGB7 RNF14 KCTD16 PCDHGB6
Column: peerj-12-17616-s013.pdf-101-ZMAT2

Genes (37): PCYOX1L SPARC G3BP1 GPX3 ATOX1 GRPEL2 ANXA6 FAM114A2 SLC26A2 CSNK1A1 ABLIM3 FBXO38 SLC36A1 RPS14 SMIM3 PDGFRB ZNF300 CAMK2A NDST1 ARSI C5orf46 SPINK1 RBM22 DPYSL3 IL17B CD74 GM2A ADRB2 SYNPO TNIP1 DCTN4 TCOF1 JAKMIP2 CCDC69 TIGD6 HMGXB3 AFAP1L1
Column: peerj-12-17616-s013.pdf-102-PPP2R2B

Genes (35): THG1L GALNT10 SGCD LSM11 CCNJL HMMR MED7 SAP30L RARS1 LARP1 MRPL22 FAXDC2 ZBED8 TTC1 EBF1 WWC1 SOX30 RNF145 CYFIP2 NUDCD2 CNOT8 NIPAL4 FABP6 PTTG1 ADAM19 TENM2 GABRB2 CLINT1 CCNG1 PWWP2A UBLCP1 C1QTNF2 SLU7 GEMIN5 MAT2B
Column: peerj-12-17616-s013.pdf-103-MFAP3

Genes (37): UBTD2 BNIP1 NOP16 CPEB4 PANK3 ZNF346 DUSP1 ATP6V0E1 NPM1 DOCK2 FAF2 SLIT3 BOD1 STK10 MSX2 UIMC1 FBXW11 KCNMB1 TSPAN17 SFXN1 RANBP17 ERGIC1 NEURL1B INSYN2B GPRIN1 SIMC1 CLTB CREBRF SPDL1 KIAA1191 ARL10 RPL26L1 HIGD2A STC2 RNF44 THOC3 FGF18
Column: peerj-12-17616-s013.pdf-104-FBLL1

Genes (35): ZNF354C ZNF879 ZNF454 ADAMTS2 GRK6 CANX PDLIM7 DDX41 RGS14 MAML1 SQSTM1 PHYKPL ZNF354B MAPK9 RAB24 DBN1 PRR7 PRELID1 RMND5B TBC1D9B MGAT4B F12 FAM193B N4BP3 TMED9 LTC4S MXD3 NHP2 MRNIP LMAN2 B4GALT7 RNF130 RUFY1 CLK4 ZNF354A
Column: peerj-12-17616-s013.pdf-105-NSD1

Genes (33): TRIM41 ZFP62 PSMG4 FLT4 PRP4K FOXQ1 CDYL WRNIP1 MGAT1 TUBB2A SERPINB1 RACK1 CNOT6 HUS1B TRIM7 BPHL SLC22A23 SERPINB9 TUBB2B GFPT2 SERPINB6 FOXC1 DUSP22 RPP40 PXDC1 ECI2 RIPK1 FAM50B EXOC2 TRIM52 NQO2 GMDS FOXF2
Column: peerj-12-17616-s013.pdf-106-AC008610

Genes (38): NUP153 RBM24 EDN1 SMIM13 BLOC1S5 FARS2 TMEM14B TFAP2A RIOK1 SIRT5 LYRM4 PAK1IP1 GFOD1 SLC35B3 NOL7 EEF1E1 GMPR DTNBP1 BMP6 SNRNP48 MYLIP DSP ATXN1 RREB1 TBC1D7 CD83 TXNDC5 MCUR1 SSR1 CAP2 TMEM14C NEDD9 RANBP9 FAM8A1 ELOVL2 JARID2 PPP1R3G HIVEP1
Column: peerj-12-17616-s013.pdf-107-AL359643_3

Genes (31): DEK CDKAL1 H4C2 H4C1 TPMT SOX4 C6orf62 TDP2 MRS2 NHLRC1 ALDH5A1 H3C1 H1-1 KDM1B H3C2 E2F3 TRIM38 RIPOR2 GMNN RNF144B ID4 H1-4 MBOAT1 H4C4 HFE H3C3 KIF13A ACOT13 CARMIL1 H1-2 H4C3
Column: peerj-12-17616-s013.pdf-108-AL138724_1

Genes (21): H4C8 BTN3A2 H3C10 ZNF184 H1-3 H1-5 H3C12 BTN3A3 H3C6 H3C8 H4C5 H3C7 H3C11 BTN3A1 ABT1 HMGN4 ZNF322 BTN2A2 BTN2A1 H4C9 H4C6
Column: peerj-12-17616-s013.pdf-109-IST1H2B

Genes (37): ZSCAN12 TRIM26 IER3 ABCF1 ZKSCAN3 MDC1 ATAT1 NRM SCAND3 RPP21 GABBR1 ZSCAN31 PPP1R10 PGBD1 PRR3 TRIM27 TUBB DHX16 FLOT1 HLA-F ZKSCAN4 GNL1 VARS2 PPP1R11 TRIM39 PPP1R18 DDR1 NKAPL C6orf136 PSORS1C1 MRPS18B POLR1H HLA-A ZSCAN26 ZSCAN9 ZKSCAN8 HLA-E
Column: peerj-12-17616-s013.pdf-110-ZSCAN16

Genes (36): NELFE CFB ATF6B DXO LST1 LSM2 C2 APOM PRRC2A TNXB DDX39B LY6G5C GPANK1 HSPA1B BAG6 MICB HSPA1A PRRT1 DDAH2 HLA-B TCF19 MICA MSH5 NEU1 HLA-C FKBPL NFKBIL1 C6orf47 CSNK2B CLIC1 HSPA1L VARS1 WHR1 EHMT2 SKIC2 AIF1
Column: peerj-12-17616-s013.pdf-111-CCHCR1

Genes (37): GPSM3 AGPAT1 TAP2 WDR46 PSMB9 IP6K3 PSMB8 BAK1 TAP1 UQCC2 HLA-DMB AGER HLA-DRA HLA-DPB1 HLA-DPA1 CUTA PFDN6 RPS18 KIFC1 TAPBP RING1 RNF5 SYNGAP1 B3GALT4 ZBTB9 ITPR3 VPS52 DAXX RXRB PBX2 LEMD2 RGL2 SLC39A7 BRD2 PHF1 ZBTB22 HLA-DMA
Column: peerj-12-17616-s013.pdf-112-PPT2

Genes (39): PPIL1 FKBP5 BTBD9 RNF8 SRPK1 MAPK14 ETV7 CMTR1 BRPF3 MAPK13 SNRPC CCDC167 PPARD STK38 RPS10 ILRUN ZNF76 ANKS1A NUDT3 SMIM29 C6orf89 PIM1 TBC1D22B SRSF3 RPL10A DEF6 TAF11 TCP11 SCUBE3 ZFAND3 CDKN1A PI16 CPNE5 FANCE MDGA1 KCTD20 TEAD3 MTCH1 TMEM217
Column: peerj-12-17616-s013.pdf-113-HMGA1

Genes (39): MDFI OARD1 KLC4 NFYA KLHDC3 CNPY3 C6orf132 ZNF318 USP49 RRP36 MRPL2 TAF8 UBR2 PEX6 PPP2R5D CCND3 RPL7L1 MEA1 TFEB PRPH2 SAYSD1 CUL9 PTK7 GUCA1A TBCC FOXP4 PEX39 SRF TREM1 MED20 TRERF1 BYSL TREM2 DNPH1 DAAM2 MRPS10 MOCS1 BICRAL CUL7
Column: peerj-12-17616-s013.pdf-114-GLO1

Genes (38): TNFRSF21 TRAM2 HSP90AB1 YIPF3 GTPBP2 CDC5L LRRC73 SLC35B2 VEGFA MMUT MRPS18A TMEM63B EFHC1 RSPH9 XPO5 GSTA4 POLH MRPL14 PTCHD4 SLC25A27 SUPT3H TMEM14A ADGRF5 SLC29A1 AARS2 ADGRF4 RCAN2 CD2AP NFKBIE DLK2 PLA2G7 MCM3 CENPQ TJAP1 RUNX2 POLR1C PAQR8 CAPN11
Column: peerj-12-17616-s013.pdf-115-ABCC10

Genes (34): CD109 BEND6 FAM135A COL21A1 DST SDHAF4 CDC50A RAB23 COX7A2 DDX43 BAG2 LRRC1 GCLC COL12A1 CGAS SLC17A5 B3GAT2 KCNQ5 EEF1A1 OGFRL1 SMAP1 PHF3 ELOVL5 ZNF451 COL19A1 FKBP1C MTO1 PRIM2 LMBRD1 KIAA1586 RIMS1 PTP4A1 KHDC1 FBXO9
Column: peerj-12-17616-s013.pdf-116-ICK

Genes (39): SRSF12 DOP1A MRAP2 GJB7 HMGN3 SYNCRIP AKIRIN2 UBE2J1 ANKRD6 RARS2 TTK SENP6 CEP162 ELOVL4 LCA5 PNRC1 SNX14 NT5E RWDD2A ORC3 CYB5R4 BCKDHB RNGTT SH3BGRL UBE3D IRAK1BP1 PHIP TENT5A IBTK SMIM8 PM20D2 TBX18 PGM3 ME1 TPBG PRSS35 ZNF292 SLC35A1 MYO6
Column: peerj-12-17616-s013.pdf-117-FILIP1

Genes (37): FAXC BEND3 COQ3 GRIK2 POPDC1 USP45 PDSS2 PRDM1 ARMC2 HACE1 GPR63 MMS22L POPDC3 MTRES1 NDUFAF4 UFL1 CASP8AP2 MAP3K7 CRYBG1 SEC63 BACH2 FBXL4 TSTD3P ATG5 MANEA QRSL1 PREP RTN4IP1 AFG1L OSTM1 PNISR SNX3 CCNC FOXO3 MDN1 SOBP ASCC3
Column: peerj-12-17616-s013.pdf-118-LYRM2

Genes (35): ZBTB24 AK9 RWDD1 TRAPPC3 ZUP1 TSPYL1 FAM229B MARCKS DSE TRAF3IP2 MICAL1 KPNA5 NT5DC1 HDAC2 FIG4 PPIL6 CDK19 REV3L SLC16A10 AMD1 FYN CDC40 TUBE1 SLC60A2 CEP57L1 CALHM5 TSPYL4 GTF3C6 SMPD2 CALHM6 LAMA4 RPF2 CALHM4 CD164 WASF1
Column: peerj-12-17616-s013.pdf-119-SESN1

Genes (37): MAN1A1 ENPP1 GOPC SAMD3 TPD52L1 HINT3 SERINC1 EPB41L2 CCN2 PLN TBC1D32 TRMT11 CEP85L ASF1A NCOA7 RSPO3 NUS1 GJA1 CENPW NKAIN2 C6orf58 HDDC2 KIAA0408 HEY2 ENPP3 HSF2 SMPDL3A MCM9 LAMA2 ECHDC1 L3MBTL3 PTPRK RNF217 RNF146 AKAP7 MED23 PKIB
Column: peerj-12-17616-s013.pdf-120-DCBLD1

Genes (31): HBS1L SLC2A12 PDE7B SGK1 PERP REPS1 AHI1 MAP7 SLC18B1 CITED2 TCF21 MYB NHSL1 IFNGR1 ALDH8A1 ABRACL ADGRG6 HIVEP2 CCDC28A BCLAF1 STX7 HEBP2 TNFAIP3 VTA1 MAP3K5 TBPL1 MOXD1 RPS12 MTFR2 PEX7 HECA
Column: peerj-12-17616-s013.pdf-121-LINC01013

Genes (39): ULBP1 PPP1R14C FUCA2 SF3B5 ZBTB2 EPM2A AKAP12 MTHFD1L PCMT1 STX11 TAB2 PEX3 RMND1 RAET1G SYNE1 PPIL4 UTRN LATS1 STXBP5 RAB32 DCPH1 ULBP2 SASH1 SHPRH NUP43 ADAT2 GINM1 FBXO30 LTV1 KATNA1 PHACTR2 PLAGL1 LRP11 ULBP3 UST MYCT1 SAMD5 AIG1 SUMO4
Column: peerj-12-17616-s013.pdf-122-AL023581_2

Genes (34): TULP4 MPC1 CNKSR3 SYTL3 DYNLT1 TFB1M GTF2H5 RGS17 MRPL18 SLC22A3 TIAM2 EZR RSPH3 ACAT2 SYNJ2 SOD2 ZDHHC14 SNX9 PDE10A IGF2R SCAF8 SFT2D1 MTRF1L AGPAT4 SLC22A2 QKI WTAP ARID1B TMEM242 MAP3K4 TMEM181 TCP1 SLC22A1 SERAC1
Column: peerj-12-17616-s013.pdf-123-FBXO5

Genes (29): PSMG3 PSMB1 PHF10 ERMARD C6orf120 INTS1 GPER1 AFDN GPR146 ADAP1 MAFK DYNLT2 CEP43 FAM120B THBS2 CHLSN PRKAR1B RNASET2 MICALL2 WDR27 FAM20C DNAAF5 TBP SMOC2 SUN1 PDCD2 PDGFA COX19 ZFAND2A
Column: peerj-12-17616-s013.pdf-124-RPS6KA2

Genes (39): AP5Z1 RNF216 INTS15 SNX8 CCZ1 KDELR2 CARD11 LFNG EIF3B TTYH3 MAD1L1 ANKRD61 FOXK1 CHST12 ZNF853 USP42 NUDT1 FSCN1 GNA12 ACTB FAM220A MRM2 BRAT1 EIF2AK1 ZNF12 WIPI2 TNRC18 DAGLB AIMP2 SLC29A4 FBXL18 ZNF316 RAC1 RBAK RADIL PMS2 ZDHHC4 CYTH3 IQCE
Column: peerj-12-17616-s013.pdf-125-ELFN1

Genes (37): ETV1 TRA2A GLCCI1 NUP42 CDCA7L SNX13 ARL4A DNAH11 TWIST1 THSD7A CCDC126 IGF2BP3 RPA3 TOMM7 COXFA4 FAM221A PHF14 ITGB8 TSPAN13 SP4 NPY POLR1F CRPPA MIOS STEAP1B C1GALT1 HYCC1 UMAD1 BZW2 KLHL7 AHR HDAC9 IL6 SCIN GPNMB ANKMY2 MALSU1
Column: peerj-12-17616-s013.pdf-126-CCZ1B

Genes (34): CPVL CREB5 HOXA1 INMT MINDY4 HOXA3 AQP1 HOXA6 PRR15 HOXA10 HOXA7 CBX3 TAX1BP1 HOXA9 OSBPL3 HOXA5 GSDME PLEKHA8 HIBADH SPMIP4 MTURN HOXA13 SKAP2 HOXA4 ZNRF2 NFE2L3 FKBP14 GGCT TRIL CYCS HOXA11 SCRN1 NOD1 JAZF1
Column: peerj-12-17616-s013.pdf-127-MPP6

Genes (33): SUGCT HERPUD2 ANLN AVL9 COA1 STK17A AMPH MATCAP2 PSMA2 DPY19L1 MRPS24 SFRP4 KBTBD2 BMPER AOAH VPS41 SEPTIN7 INHBA RALA C7orf25 YAE1 EPDR1 LSM5 BBS9 BLVRA GLI3 FKBP9 MRPL32 CDK13 EEPD1 RP9 NT5C3A MPLKIP
Column: peerj-12-17616-s013.pdf-128-PDE1C

Genes (36): ABCA13 TMED4 LANCL2 IGFBP3 OGDH FASTKD4 DBNL H2AZ2 EGFR UPP1 NUDCD3 HUS1 AEBP1 GRB10 UBE2D4 DDX56 GCK MYL7 POLM CCM2 YKT6 ZNF713 ZMIZ2 POLD2 NIPSNAP2 VOPP1 MRPS17 SEC61G FIGNL1 CAMK2B PURB NACAD TNS3 PSPH PPIA SUN3
Column: peerj-12-17616-s013.pdf-129-URGCP

Genes (38): ZNF138 ZNF273 TPST1 EIF4H POM121 AUTS2 CRCP LIMK1 TMEM248 ABHD11 BUD23 TYW1 ZNF736 BCL7B CLDN4 ZNF107 NSUN5 ZNF680 RABGEF1 TBL2 BAZ1B SUMF2 TYW1B METTL27 KCTD7 STX1A GUSB VPS37D ZNF117 DNAJC30 FZD9 ELN ERV3-1 SBDS ASL CHCHD2 PHKG1 ZNF92
Column: peerj-12-17616-s013.pdf-130-CCT6A

Genes (35): PHTF2 HGF CCL26 YWHAG CLIP2 SSC4D FGL2 GTF2I CD36 RSBN1L SPDYE5 GTF2IRD2 TRIM73 SEMA3A CCDC146 PCLO TMEM60 POMZP3 GNAI1 POM121C PTPN12 GTF2IRD1 RFC2 GSAP RCC1L SEMA3C MAGI2 RHBDD2 MDH2 ZP3 POR HIP1 STYXL1 HSPB1 DTX2
Column: peerj-12-17616-s013.pdf-131-LAT2

Genes (33): STEAP4 SLC25A40 GTPBP10 SAMD9L KRIT1 VPS50 ELAPOR1 GNG11 CDK14 CROT RBM48 CYP51A1 MTERF1 CDK6 STEAP2 DMTF1 FAM133B CLDN12 FZD1 STEAP1 COL1A2 DBF4 TMEM243 CASD1 PEX1 BET1 GATAD1 ABCB4 ANKIB1 SRI SAMD9 TFPI2 AKAP9
Column: peerj-12-17616-s013.pdf-132-SEMA3D

Genes (39): ZSCAN21 TRIM4 BRI3 LMTK2 ARPC1B DYNC1I1 BAIAP2L1 TAF6 PDK4 MBLAC1 COPS6 ZKSCAN1 TECPR1 SMURF1 SLC25A13 PEG10 SDHAF3 CPSF4 ZBED8L ATP5MF MCM7 BUD31 ARPC1A ZNF789 ZSCAN25 PON2 ZKSCAN5 SEM1 ZNF3 TRRAP PTCD1 ZNF655 CNPY4 PDAP1 ASNS PPP1R9A AP4M1 TMEM130 ZNF394
Column: peerj-12-17616-s013.pdf-133-SGCE

Genes (38): STAG3 FIS1 PPP1R35 PRKRIP1 VGF GAL3ST4 PLOD3 TRIM56 PILRA ORAI2 ZCWPW1 UFSP1 SPACDR EPHB4 SH2B2 TRAPPC14 AP1S1 TSC22D4 PILRB IFT22 GPC2 SERPINE1 NYAP1 AGFG2 CUX1 PCOLCE LRCH4 TRIP6 CLDN15 MOSPD3 MUC12 ZNHIT1 GNB2 POP7 SRRT GIGYF1 SLC12A9 MEPCE
Column: peerj-12-17616-s013.pdf-134-LAMTOR4

Genes (37): LRRC17 COG5 SYPL1 NAPEPLD DLD PRKAR2B PUS7 RASA4 THAP5 ORC5 PMPCB GPR22 DNAJB9 FAM185A BCAP29 PSMC2 POLR2J2 KMT2E LAMB1 FBXL13 RINT1 HBP1 ARMC10 DNAJC2 POLR2J3 CBLL1 SRPK2 NAMPT DUS4L RASA4B LRWD1 POLR2J RELN PNPLA8 ATXN7L1 CCDC71L LAMB4
Column: peerj-12-17616-s013.pdf-135-ALKBH4

Genes (35): LRRN3 CTTNBP2 FOXP2 MET CAV2 WASL AASS ASB15 SAMTOR ZNF800 CADPS2 SMIM30 TMEM168 GPR37 CPED1 DOCK4 LSM8 TFEC GCC1 MDFIC IFRD1 FAM3C WNT2 TES POT1 ING3 ARF5 ST7 NDUFA5 LSMEM1 CAPZA2 ZNF277 KCND2 GPR85 CAV1
Column: peerj-12-17616-s013.pdf-136-IMMP2L

Genes (28): ZC3HC1 CALU MKLN1 GARIN1A HILPDA GARIN1B ATP6V1F CPA4 SMKR1 CCDC136 COPG2 TSPAN33 STRIP2 CPA1 IMPDH1 KLHDC10 NRF1 RBM28 MEST CEP41 TNPO3 UBE2H LRRC4 FLNC METTL2B SMO AHCYL2 TMEM209
Column: peerj-12-17616-s013.pdf-137-SND1

Genes (40): AKR1B1 PARP12 CNOT4 STMP1 TBXAS1 FMC1 CHRM2 EXOC4 AGBL3 SLC37A3 MRPS33 DGKI SLC13A4 BPGM SLC35B4 PTN BRAF NUP205 ADCK2 KDM7A WDR91 FAM180A TMEM213 LUC7L2 HIPK2 CREB3L2 UBN2 NDUFB2 AKR1B10 ZC3HAV1 IFT56 CHCHD3 CALD1 TRIM24 PLXNA4 MTPN CYREN MKRN1 AGK KIAA1549
Column: peerj-12-17616-s013.pdf-138-PODXL

Genes (34): ZNF786 RARRES2 ARHGEF5 CUL1 ZNF775 ZNF398 TCAF1 ZNF746 EPHB6 TPK1 KRABD3 ZNF282 LRRC61 ZNF783 TAS2R4 ATP6V0E2 GSTK1 EZH2 FAM131B CNTNAP2 SSBP1 OR2A42 TCAF2 ZNF862 MGAM ZNF777 CASP2 ZNF425 DENND11 ZNF467 ZNF212 REPIN1 ZYX PDIA4
Column: peerj-12-17616-s013.pdf-139-AC004918

Genes (32): ATG9B RHEB EN2 ESYT2 CHPF2 PAXIP1 PRKAG2 SLC4A2 LMBR1 GALNT11 ABCB8 SMARCD3 AGAP3 DYNC2I1 TMUB1 FASTK KMT2C CDK5 GIMAP1 INSIG1 NOM1 DNAJB6 NOS3 RBM33 UBE3C KCNH2 ASIC3 XRCC2 NCAPG2 NUB1 ACTR3B WDR86
Column: peerj-12-17616-s013.pdf-140-AC073111

Genes (32): MXRA5 ANOS1 TBL1X PRPS2 HCCS GYG2 GTPBP6 PPP2R3B PNPLA4 SLC25A6 WWC3 GPR143 ASMTL AKAP17A CD99 PUDP TCEANC MSL3 CLCN4 ARHGAP6 XG ARSD IL3RA FRMPD4 ZBED1 MID1 ARSL TMSB4X NLGN4X PRKX STS DHRSX
Column: peerj-12-17616-s013.pdf-141-PLCXD1

Genes (40): APOO OFD1 RAI2 SYAP1 PIGA CDKL5 ACOT9 ZFX SMPX PRDX4 SMS EIF2S3 YY2 GEMIN8 KLHL15 CA5B PDHA1 SAT1 SCML1 RBBP7 SH3KBP1 PIR MOSPD2 TXLNG RPS6KA3 CTPS2 TRAPPC2 MBTPS2 PHKA2 REPS2 FANCB CNKSR2 BCLAF3 MAP7D2 ZRSR2 GRPR EIF1AX AP1S2 SCML2 NHS
Column: peerj-12-17616-s013.pdf-142-RAB9A

Genes (36): DMD RPGR ATP6AP2 SLC9A7 GK RP2 RBM10 CASK NDP CHST7 PRRG1 MED14 BCOR USP9X NDUFB11 LANCL3 GPR82 ZNF674 MID1IP1 SRPX KDM6A IL1RAPL1 DYNLT3 CYBB CXorf38 JADE3 POLA1 TMEM47 FUNDC1 GPR34 DDX3X SYTL5 MAOA TAB3 KRABD4 UBA1
Column: peerj-12-17616-s013.pdf-143-PDK3

Paper: PMC11216188 (part 3 of 5)
